Paper: PMC12744258
Source: Rummagene, which extracts columns of genes from supplementary tables. Genes are given as human symbols even where the study used another organism, and not in the table's order.

Column: main.nxml-Table_1-Gene
Genes (5): JAK3 JAK1 JAK2 STAT6 TYK2

Column: mmc2.xlsx-Day0_vs_Day2-Unnamed_0; mmc2.xlsx-Day0_vs_Day4-Unnamed_0; mmc2.xlsx-Day0_vs_Day7-Unnamed_0
Genes (21): TYMP CASP5 DHRS9 IFITM3 ETV7 SERPING1 LY6E IRF7 CX3CR1 SIGLEC1 FCGR1A ITIH1 IFI35 OAS1 TCN2 IFI27 LGALS3BP TNFSF10 C2 OTOF ISG15
